Gene lists read by software from the paper's tables and supplementary files (Rummagene). Names were converted to human gene symbols, whatever the organism studied; row order is not kept.

Genes (44): ADCY9, ANGPTL2, ANXA6, BHMT2, CA3, CDKN2A, CFTR, DNAJB8, ESPN, FAM222A, FZD2, GIMAP1, GIMAP5, GJA5, GNB4, GPR132, H4C9, KCNE3, KCTD1, KIF17, MCAM, NBL1, PDGFRB, PIK3R2, PRDM2, PSKH2, PSTPIP1, RAMP1, RASL10A, RASSF1, RASSF2, RB1, SCARA3, SEMA3F, SFRP1, SFRP2, SFRP4, SLC16A3, SLC2A3, SOCS3, TMPRSS2, TOX2, WDR72, WT1
Column: v1.xml-TABLE_1-Gene_symbol

Genes (39): ABCA3, AJAP1, ARHGEF25, BNC1, BTG3, CATSPERT, CFTR, CLDN6, CMTM2, COG4, CTPS1, DGKI, DLEC1, DUSP8, GATA4, GPC2, H4C9, HHIPL1, HOXC11, KCNG3, KHNYN, LYPD3, NCAPD3, OTOP3, PSKH2, RASL10A, SAMD4A, SCARA3, SFRP1, SFRP2, SFRP4, SLC22A16, SOCS3, TAL1, TCF21, TCL1A, TOX2, VILL, WNK4
Column: v1.xml-TABLE_2-Gene_symbol

Paper: PMC3134609
